Paper: PMC11344132
Source: Rummagene, which extracts columns of genes from supplementary tables. Genes are given as human symbols even where the study used another organism, and not in the table's order.

Column: 41467_2024_Article_50970.nxml-Table_1-Primer
Genes (11): ATF3, GAPDH, IL17A, IL6, NMU, NPY, TAFA4, TFF2, TNF, VEGFA, VIP
